Paper: PMC5886801
Gene lists read by software from the paper's tables and supplementary files (Rummagene). Names were converted to human gene symbols, whatever the organism studied; row order is not kept.

Column: v1.xml-Table_6-Enzyme
Genes (12): CYP11B2 CYP1A1 CYP1A2 CYP1B1 CYP2B6 CYP2D6 CYP2E1 CYP2S1 CYP2W1 CYP3A4 CYP3A5 CYP3A7
